Paper: PMC317286
Source: Rummagene, which extracts columns of genes from supplementary tables. Genes are given as human symbols even where the study used another organism, and not in the table's order.

Column: 1471-2164-4-48.nxml--Name
Caption: have identified 24 members of the 2OG-Fe2+ oxygenase superfamily in the human genome, including **1**  AlkB homologs (ABHs) identified in complete eukaryotic genomes. For each gene, database identifiers are provided: Ensebl for the human, mouse and Fugu (pufferfish), Flybase for D. melanogaster, and Wormbase for C. elegans, respectively and, if available, a RefSeq identifier and a Gene Identification (gi) numberABH1ABH2ABH3ABH4ABH5ABH6ABH7ABH8
Genes (7): ALKBH1, ALKBH2, ALKBH3, ALKBH5, ALKBH6, ALKBH7, ALKBH8

Column: 1471-2164-4-48.nxml--Human
Genes (5): ALKBH1, ALKBH3, ALKBH4, ALKBH5, ALKBH7
